Paper: PMC5597593
Source: Rummagene, which extracts columns of genes from supplementary tables. Genes are given as human symbols even where the study used another organism, and not in the table's order.

Column: 41598_2017_11512_MOESM1_ESM.doc-4-Gene
Caption: in HBMEC line up to 24 h of incubation for all compounds (Supplementary Fig. **S1**)  Supplementary Figures S1-S7 and Supplementary Tables S1-S5
Genes (5): RPL22, GSR, SOD1, GPX1, BAX
